Paper: PMC4300941
Gene lists read by software from the paper's tables and supplementary files (Rummagene). Names were converted to human gene symbols, whatever the organism studied; row order is not kept.

Column: fnins-08-00453.nxml--Disorder
Caption: Mutant Ataxin-**1**  Neurological disorders in humans and mice involving IP3R1, calbindin (CB), parvalbumin (PV), and other calcium signaling proteinsSMOOTH ENDOPLASMIC RETICULUM CLUSTERSCA1SCA2SCA3SCA7SCA8SCA17HDDLPRASCA15SCA16QGPLASMA MEMBRANE CLUSTERA-HLARCCAEA2/leanerSCA6SCA14SCA5EA6EA5EA1SCA13SCA19SCA22
Genes (14): ATXN1, ATXN3, ATXN7, CACNA1A, CACNB4, HTT, ITPR1, KCNC3, KCND3, PRKCG, SLC1A3, SPTBN2, TBP, TWNK
